Paper: PMC8477301
Gene lists read by software from the paper's tables and supplementary files (Rummagene). Names were converted to human gene symbols, whatever the organism studied; row order is not kept.

Column: jamapediatr-e213496-s003.xlsx-eTable_5_Demo_Findings_COM-Unnamed_18
Caption: eTable 5. Patient Demographics, WGS/UC Findings and COM StatuseTable 6. Expanded HPO Terms for all Enrolled PatientseTable 7. Change of Management (COM) Outcomes by PatienteTable 10. All Secondary FindingseTable 11. Incidental FindingseTable 12. Patient Subset Who Received Only Secondary or Incidental Findings and Had COM  Click here for additional data file
Genes (120): ABCB4 ACTA1 ACTL6A ACTN2 AFF4 AIMP2 AKT3 ALDH7A1 AMER1 ANKRD11 AQP11 ARHGAP29 ARID1A ARSL ASCC1 ATAD3A BCOR BRAF BRIP1 BRPF1 CAD CASR CC2D2A CDKN1C CDON CFTR CHD7 CLTC CNTNAP1 COL2A1 COQ8A CREBBP CTCF CTSA CYP21A2 DCC DHCR7 EFTUD2 F8 FANCI FGFR2 FGFR3 FLNA FLNB FLNC G6PD GALT GATA4 GJB6 GLI2 GREB1L HADHA HBB HCFC1 HCN4 HNF1B KBTBD13 KCNH2 KCNQ2 KCNT1 KIF11 KMT2D KRAS KRT5 L1CAM LYST LZTR1 MAP3K7 MID1 MYBPC3 MYH2 MYH7 MYO7A NDUFS6 NLRC4 NPHS1 NR2F2 NR3C2 OCA2 OPHN1 P3H1 PAX2 PBX1 PIEZO1 PKLR POLG PROC PROKR2 PTPN11 PURA RAF1 RASA1 RBM8A RSPH1 RYR2 SCN2A SCN3A SERPINA1 SERPINC1 SIX3 SMAD2 SMC1A SMC3 SMN1 SNIP1 SOX9 STAG2 TBC1D32 TBX5 TGFBR2 TGM1 THRA TNNI3 TPM2 TRPV4 TUBB3 UNC13A USP9X WAS ZSWIM6

Column: jamapediatr-e213496-s003.xlsx-eTable_10_SecondaryFindings_SF-Gene_Symbol
Genes (10): APOB DSP KCNH2 LDLR MSH6 MYBPC3 MYH7 PMS2 TP53 WT1

Column: jamapediatr-e213496-s003.xlsx-eTable11_IncidentalFindings_IF-Gene_Symbol
Genes (17): ABCA4 APOB ATM CHEK2 F11 F2 F5 FH G6PD GLA KCNA5 MITF MT-ND4 NR4A2 PRSS1 SLC19A3 TNFRSF1A
